Paper: PMC12277071
Gene lists read by software from the paper's tables and supplementary files (Rummagene). Names were converted to human gene symbols, whatever the organism studied; row order is not kept.

Column: v1.xml-Table_1-Protein
Genes (17): PRNP FUS ITM2B SOD1 MFGE8 RIPK1 CSTB TUBA1A TTR GSN CRYGD TGFBI TP53 SLC3A2 HNRNPDL NEFH APP
